Source: Rummagene, which extracts columns of genes from supplementary tables. Genes are given as human symbols even where the study used another organism, and not in the table's order.

Genes (15): APC AXIN1 CDH1 CHEK2 CTNNA3 CTNNB1 DLGAP1 DNAJA3 GSK3B MYC RPS6KB1 SAE1 SP1 TP53 UBC
Column: 12920_2015_104_MOESM10_ESM.docx-0-High-risk_gene

Genes (111): ABI2 ADAMTS18 AKAP12 ALDH1A2 ANP32A ARHGEF12 ATM ATP8A2 ATR AXIN1 BCR BICRA BRCA1 BRF1 CABLES1 CACNA2D3 CADM2 CAPG CDK11A CHD5 CHEK2 CHFR CNTNAP2 CPNE7 CSMD1 CTBP2 CTDSPL CUL4A CUX1 DAB2IP DAPK1 DNAJA3 DNAJC11 EGLN3 EPB41 EPHB2 EPHB4 ERBB4 ESR1 EXT1 FBXL13 FLCN FOXP1 GRIN2A HACE1 HIPK2 HTRA3 IFT88 IGF2R IGFBP7 JUP KANK1 KLK10 LATS1 LGI1 MAPKAPK5 MFHAS1 MOB1A MST1R MTUS1 MYO18B NEO1 NF1 NSD3 NUP98 PACRG PAFAH1B1 PAX5 PBRM1 PKD1 PLAAT3 PLEKHG2 PRDM2 PRDM4 PRKCD PRKCI PRKN PRR5 PTPA PTPN23 PTPRD PTPRT PYHIN1 RAP1GAP RARB RASSF2 RBM6 RHOA ROR2 SASH1 SERPINI2 SH3GLB1 SIRT2 SIRT3 SKIL SLC67A1 SMAD3 SPI1 SPOP TCF7L2 TGFBR3 THOC5 THRB TP53BP1 TRIM24 UBE4B UNC5B UNC5D VMP1 VPS53 ZFHX3
Column: 12920_2015_104_MOESM9_ESM.xlsx-LOH_TSG-Unnamed_5

Genes (285): ABCA7 ABCC5 ABI1 ABL1 ABL2 ACSBG2 ADAM12 ADAM19 ADAMTS10 ADAMTS12 ADGRL3 AFF3 AFF4 AHNAK AKAP13 AKAP6 AKAP9 ANKRD26 AQP7 ARHGAP28 ARNT ARNT2 ATP2A2 ATP2C2 AURKA BCL2 BCL7A BMPR1A BMPR1B BPTF BRD4 CACNA2D1 CARD11 CARS1 CCDC178 CCND3 CDC42 CDH23 CDK12 CEP43 CFAP74 CHD2 CHRNA9 CIITA CIROZ CLIP1 CLP1 CLTCL1 CNGB1 CNNM4 CNOT1 CNTN5 COL22A1 COL5A1 COP1 COPS3 CPAMD8 CPLANE1 CREB3L1 CRTC3 CTNNA2 CTNNA3 DAGLB DCAF1 DENND5A DLG5 DMGDH DNAH9 DNM2 DNMT3A DOCK6 DPP10 DST EBF1 ECT2L ELF4 ELK4 ELL ELOVL6 EML4 EP300 EPC1 EPG5 ERBB2 ERC2 ERG ESPL1 EXOC4 EZH2 FAM107B FAM117A FAM13A FAM13C FAM161A FANCA FANCC FANCD2 FGFR2 FLNB FMN2 FN1 FNBP1 FREM1 FREM2 FRS2 FSTL5 GABBR1 GAS7 GDA GIGYF2 GLG1 GMPS GNA11 GPAM GPC5 GPHN GRB2 GREB1L HDAC4 HDLBP HEATR4 HECTD4 HERC2 HIP1 ITGAE JARID2 KALRN KAZN KCTD8 KDM5A KDM5B KIF14 KLHDC4 KMT2C KNL1 KREMEN1 LAMA1 LASP1 LDLRAD4 LMO7 LRBA LRRFIP1 LRRTM3 LTBP2 MACF1 MAP3K21 MAPK8IP3 MASP2 MBP MCM3AP MCMBP MDM2 MED1 MEI1 MGA MICAL3 MRTFA MSI2 MUC16 MYH11 MYOM2 NBEAL1 NCOA1 NCOA2 NCOA3 NCOA6 NCOR1 NEK8 NETO2 NFIB NLGN1 NRDE2 NRG2 NRXN3 NSD1 NTRK2 NUMA1 OBSCN OTOGL PAK1 PBX1 PCDH15 PCDH7 PCDHGC5 PCM1 PCSK6 PDZRN3 PFKP PGAP2 PHC2 PHYKPL PI4KA PICALM PKN1 PLCG2 PLD2 PNPLA7 POTED POU2F2 PRC1 PRCC PRKCG PSIP1 PXDNL RABEP1 RAD51B RAD54L2 RAP1GDS1 RBFOX1 RBM47 RIMBP2 RIMS2 RNF220 RPS6KB1 RYR2 RYR3 SCAPER SEC14L3 SEPTIN9 SGK1 SHANK1 SHROOM3 SIK3 SLC24A4 SLC34A2 SLC38A8 SLC39A10 SLC8A2 SMG5 SMURF1 SMURF2 SNX29 SON SORCS1 SPTB STAT3 SULF2 SYNE2 SYNJ1 SYNPO2 TACC2 TAF15 TAFA5 TBC1D32 TBL1XR1 TCEA1 TCF3 TECTA TET1 TG THRSP THSD7B TIAM1 TLL2 TMEM132B TNFRSF8 TRAF5 TRIOBP TRPM6 TRRAP TTLL6 UBR1 UBR3 UBR5 UNC13C USP16 UVRAG VCAN VSTM2L VWA5B1 WDR24 WDR37 WDR59 WIPF2 WWTR1 XPC XPO1 ZAN ZFP64 ZMYM2 ZNF280C ZNF536 ZNF804B ZSWIM3 ZWILCH
Column: 12920_2015_104_MOESM9_ESM.xlsx-LOH_NCG-Unnamed_1

Genes (284): ABCA7 ABCC5 ABI1 ABL1 ABL2 ACSBG2 ADAM12 ADAM19 ADAMTS10 ADAMTS12 ADGRL3 AFF3 AFF4 AHNAK AKAP13 AKAP6 AKAP9 ANKRD26 AQP7 ARHGAP28 ARNT ARNT2 ATP2A2 ATP2C2 AURKA BCL2 BCL7A BMPR1A BMPR1B BPTF BRD4 CACNA2D1 CARD11 CARS1 CCDC178 CCND3 CDC42 CDH23 CDK12 CEP43 CFAP74 CHD2 CHRNA9 CIITA CIROZ CLIP1 CLP1 CLTCL1 CNGB1 CNNM4 CNOT1 CNTN5 COL22A1 COL5A1 COP1 COPS3 CPAMD8 CPLANE1 CREB3L1 CRTC3 CTNNA2 CTNNA3 DAGLB DCAF1 DENND5A DLG5 DMGDH DNAH9 DNM2 DNMT3A DOCK6 DPP10 DST EBF1 ECT2L ELF4 ELK4 ELL ELOVL6 EML4 EP300 EPC1 EPG5 ERBB2 ERC2 ERG ESPL1 EXOC4 EZH2 FAM107B FAM117A FAM13A FAM13C FAM161A FANCA FANCC FANCD2 FGFR2 FLNB FMN2 FN1 FNBP1 FREM1 FREM2 FRS2 FSTL5 GABBR1 GAS7 GDA GIGYF2 GLG1 GMPS GNA11 GPAM GPC5 GPHN GRB2 GREB1L HDAC4 HDLBP HEATR4 HECTD4 HERC2 HIP1 ITGAE JARID2 KALRN KAZN KCTD8 KDM5A KDM5B KIF14 KLHDC4 KMT2C KNL1 KREMEN1 LAMA1 LASP1 LDLRAD4 LMO7 LRBA LRRFIP1 LRRTM3 LTBP2 MACF1 MAP3K21 MAPK8IP3 MASP2 MBP MCM3AP MCMBP MDM2 MED1 MEI1 MGA MICAL3 MRTFA MSI2 MUC16 MYH11 MYOM2 NBEAL1 NCOA1 NCOA2 NCOA3 NCOA6 NCOR1 NEK8 NETO2 NFIB NLGN1 NRDE2 NRG2 NRXN3 NSD1 NTRK2 NUMA1 OBSCN OTOGL PAK1 PBX1 PCDH15 PCDH7 PCDHGC5 PCM1 PCSK6 PDZRN3 PFKP PGAP2 PHC2 PHYKPL PI4KA PICALM PKN1 PLCG2 PLD2 PNPLA7 POTED POU2F2 PRC1 PRCC PRKCG PSIP1 PXDNL RABEP1 RAD51B RAD54L2 RAP1GDS1 RBFOX1 RBM47 RIMBP2 RIMS2 RNF220 RPS6KB1 RYR2 RYR3 SCAPER SEC14L3 SEPTIN9 SGK1 SHANK1 SHROOM3 SIK3 SLC24A4 SLC34A2 SLC38A8 SLC39A10 SLC8A2 SMG5 SMURF1 SMURF2 SNX29 SON SORCS1 SPTB STAT3 SULF2 SYNE2 SYNJ1 SYNPO2 TACC2 TAFA5 TBC1D32 TBL1XR1 TCEA1 TCF3 TECTA TET1 TG THRSP THSD7B TIAM1 TLL2 TMEM132B TNFRSF8 TRAF5 TRIOBP TRPM6 TRRAP TTLL6 UBR1 UBR3 UBR5 UNC13C USP16 UVRAG VCAN VSTM2L VWA5B1 WDR24 WDR37 WDR59 WIPF2 WWTR1 XPC XPO1 ZAN ZFP64 ZMYM2 ZNF280C ZNF536 ZNF804B ZSWIM3 ZWILCH
Column: 12920_2015_104_MOESM9_ESM.xlsx-LOH_NCG-Unnamed_5

Genes (90): ADAMTS18 AKAP12 ARHGAP29 ARHGEF12 ARMC10 ATR AXIN1 BICRA BNIP3L BRCA1 CADM1 CADM2 CADM4 CASP8 CD82 CDH1 CDK11B CHD5 CHEK1 CHEK2 CHFR CNTNAP2 CPNE7 CREBBP CSMD1 CTCF CUL2 CUX1 DAB2IP DAPK1 DENND2B DNAJA3 EGLN3 EPB41L3 ERBB4 ESR2 EXT1 FBXO32 FOXP1 GPC3 GRIN2A HIPK2 IGFBP7 IQGAP2 ITGB3 JUP KDM3B KIF1B KLK10 LATS1 LITAF LRIG3 LSAMP MAPKAPK5 MOB1A MTSS1 MYO18B NRCAM NSD3 NUP98 PAFAH1B1 PALB2 PAX5 PHACTR4 PLAAT3 PMS2 PPM1L PRKCI PTCH1 PTPRD RBL1 ROR2 SALL4 SEC14L2 SERPINI2 SIRT3 SMAD3 SPINT2 SPOP SRGAP3 SUFU TCF7L2 TNFRSF10A TP53BP1 UBE4B UHRF2 UNC5B VMP1 VPS53 YAP1
Column: 12920_2015_104_MOESM9_ESM.xlsx-GOH_TSG-Unnamed_5

Genes (292): ABCA3 ABCC5 ABL1 ABL2 ACSBG2 ACSM1 ACTB ACVR1B ADAM19 ADAM29 ADAMTS10 ADCY2 ADGRL2 ADGRL3 AFF1 AFF3 AFF4 AHNAK AKAP13 AKAP6 ALDH2 ALLC AMFR ANKDD1A ANKRD26 ARHGAP26 ARHGAP28 ARID1B ARNT ASB15 ASPSCR1 ATIC ATP11A ATP2A2 ATP2C2 ATP8B1 AURKA BABAM1 BAG4 BAZ2B BCL2 BMPR1A BPTF BRAF BRD4 BTBD9 C14orf39 CACNA1F CARD11 CCND3 CDC27 CDC42 CDH12 CDK12 CFAP74 CHRNA9 CIROZ CIT CLIP1 CLTCL1 CNGB1 CNNM4 CNOT1 CNTN1 CNTN4 CNTN5 COL11A1 COL22A1 CPAMD8 CPLANE1 CSMD3 CTC1 CTNNA3 DAGLB DCUN1D1 DDB2 DENND4A DENND5A DGLUCY DLG5 DMD DMGDH DNAH8 DNM2 DNMT3A DOCK4 DOCK6 DPP6 EBF1 EGFLAM ELL ELMO1 ELOVL6 EML4 EPS15 ERBB3 ERC1 ERC2 ERCC2 ERG ETV1 EXOC4 FAM107B FAM135B FAM13C FAM171A1 FAM193A FANCA FANCC FBXO11 FMN2 FMNL3 FNBP1 FRAS1 FREM1 FSTL5 GAB1 GABBR1 GAS7 GDA GGA1 GLG1 GNA15 GPC5 GPHN GREB1L GRHL2 GRIN2D HDAC4 HEATR4 HECTD4 HINFP HIP1 HK3 HOOK3 IRAK2 IRF2 ITGAE ITPR3 KAZN KCNJ12 KCTD8 KDM2B KDM5B KLHDC4 KMT2C LAMA1 LAMA2 LDLRAD4 LMO1 LRP5 LRRFIP1 LRRTM4 LTBP2 MACF1 MBP MCM3AP MED1 MEI1 MITF MLLT10 MRTFA MTDH MUC17 MYH11 MYH9 MYO3A MYO5B NALCN NCOA2 NCOA3 NCOR1 NLGN1 NLRP3 NPHP4 NRXN3 NSD1 NUP133 NUP210 OTOP1 PCDH15 PCDHGC5 PCM1 PCSK6 PDE4DIP PFKP PHIP PI4KA PIK3AP1 PIK3C2G PKN1 PLEKHA8 PNPLA7 PPP6R2 PRCC PRDM16 PRKCB PRKCG PRKD1 PSIP1 PTPRS PXDNL RABEP1 RAD51B RAD54L2 RADIL RBFOX1 RESF1 RFC2 RFX2 RIMBP2 RIMS2 RPN1 RPS6KA3 RPS6KB1 RUNX1 RUVBL1 RYR1 RYR2 SCAPER SDHC SEPTIN9 SETD2 SH3GL1 SHANK1 SHE SIGLEC1 SLC24A3 SLC38A8 SLC39A10 SLC8A2 SMG5 SMURF1 SNX29 SON SORCS1 SP1 SPTBN4 SYNE2 SYNE3 SYNJ1 TACC2 TADA2A TAF15 TAFA5 TBL1XR1 TCF3 TFAP2E TG THRAP3 THRSP TIAM1 TLL2 TMEM132B TMTC2 TNFRSF8 TNFSF10 TNR TPM4 TPRX1 TRAPPC10 TRIM27 TRIM37 TRPM1 TRPM6 TSHR TSHZ2 TUBA8 UBE2O UBR1 UBR5 UGGT1 USP28 UTP20 VSTM2L VWA5B1 WDR59 WDR75 WIPF2 WWTR1 XPC XPO1 YWHAE ZC3H11A ZFP64 ZNF331 ZNF37A ZNF536 ZNF668 ZSWIM3 ZWILCH ZZEF1
Column: 12920_2015_104_MOESM9_ESM.xlsx-GOH_NCG-Unnamed_1

Genes (290): ABCA3 ABCC5 ABL1 ABL2 ACSBG2 ACSM1 ACTB ACVR1B ADAM19 ADAM29 ADAMTS10 ADCY2 ADGRL2 ADGRL3 AFF1 AFF3 AFF4 AHNAK AKAP13 AKAP6 ALDH2 ALLC AMFR ANKDD1A ANKRD26 ARHGAP26 ARHGAP28 ARID1B ARNT ASB15 ASPSCR1 ATIC ATP11A ATP2A2 ATP2C2 ATP8B1 AURKA BABAM1 BAG4 BAZ2B BCL2 BMPR1A BPTF BRAF BRD4 BTBD9 C14orf39 CACNA1F CARD11 CCND3 CDC27 CDC42 CDH12 CDK12 CFAP74 CHRNA9 CIROZ CIT CLIP1 CLTCL1 CNGB1 CNNM4 CNOT1 CNTN1 CNTN4 CNTN5 COL11A1 COL22A1 CPAMD8 CPLANE1 CSMD3 CTC1 CTNNA3 DAGLB DCUN1D1 DDB2 DENND4A DENND5A DGLUCY DLG5 DMD DMGDH DNAH8 DNM2 DNMT3A DOCK4 DOCK6 DPP6 EBF1 EGFLAM ELL ELMO1 ELOVL6 EML4 EPS15 ERBB3 ERC1 ERC2 ERCC2 ERG ETV1 EXOC4 FAM107B FAM135B FAM13C FAM171A1 FAM193A FANCA FANCC FBXO11 FMN2 FMNL3 FNBP1 FRAS1 FREM1 FSTL5 GAB1 GABBR1 GAS7 GDA GGA1 GLG1 GNA15 GPC5 GPHN GREB1L GRHL2 GRIN2D HDAC4 HEATR4 HECTD4 HINFP HIP1 HK3 HOOK3 IRAK2 IRF2 ITGAE ITPR3 KAZN KCNJ12 KCTD8 KDM2B KDM5B KLHDC4 KMT2C LAMA1 LAMA2 LDLRAD4 LMO1 LRP5 LRRFIP1 LRRTM4 LTBP2 MACF1 MBP MCM3AP MED1 MEI1 MITF MLLT10 MRTFA MTDH MUC17 MYH11 MYH9 MYO3A MYO5B NALCN NCOA2 NCOA3 NCOR1 NLGN1 NLRP3 NPHP4 NRXN3 NSD1 NUP133 NUP210 OTOP1 PCDH15 PCDHGC5 PCM1 PCSK6 PDE4DIP PFKP PHIP PI4KA PIK3AP1 PIK3C2G PKN1 PLEKHA8 PNPLA7 PPP6R2 PRCC PRDM16 PRKCB PRKCG PRKD1 PSIP1 PTPRS PXDNL RABEP1 RAD51B RAD54L2 RADIL RBFOX1 RESF1 RFC2 RFX2 RIMBP2 RIMS2 RPN1 RPS6KA3 RPS6KB1 RUNX1 RUVBL1 RYR1 RYR2 SCAPER SDHC SEPTIN9 SETD2 SH3GL1 SHANK1 SHE SIGLEC1 SLC24A3 SLC38A8 SLC39A10 SLC8A2 SMG5 SMURF1 SNX29 SON SORCS1 SP1 SPTBN4 SYNE2 SYNE3 SYNJ1 TACC2 TAFA5 TBL1XR1 TCF3 TFAP2E TG THRAP3 THRSP TIAM1 TLL2 TMEM132B TMTC2 TNFRSF8 TNFSF10 TNR TPM4 TPRX1 TRAPPC10 TRIM27 TRIM37 TRPM1 TRPM6 TSHR TSHZ2 TUBA8 UBE2O UBR1 UBR5 UGGT1 USP28 UTP20 VSTM2L VWA5B1 WDR59 WDR75 WIPF2 WWTR1 XPC XPO1 YWHAE ZC3H11A ZFP64 ZNF331 ZNF37A ZNF536 ZNF668 ZSWIM3 ZWILCH ZZEF1
Column: 12920_2015_104_MOESM9_ESM.xlsx-GOH_NCG-Unnamed_5

Paper: PMC4515014
